Paper: PMC3568682
Gene lists read by software from the paper's tables and supplementary files (Rummagene). Names were converted to human gene symbols, whatever the organism studied; row order is not kept.

Column: v1.xml-Table_1-Genetic_defect
Genes (6): ADAMTS2 CHST14 COL3A1 PLOD1 SLC39A13 TNXB
